Source: Rummagene, which extracts columns of genes from supplementary tables. Genes are given as human symbols even where the study used another organism, and not in the table's order.

Genes (9): RAB11FIP1, RFX8, ADSS2, TUBGCP5, ZCCHC2, ERCC1, CYP20A1, YAP1, DENND4A
Column: fgene-13-800537.nxml--Gene_symbol
Caption: CHEK1/CDC25A/FOXK1 and immune markers by Spearman correlation analysis, and the results are displayed in **Table 4**  Analysis of the correlations between the expression of mRNAs in the ceRNA network and that of immune cell biomarkersCorB cellCD79ACD8+ T cellCD8BCD4M1 macrophageIRF5PTGS2M2 macrophageVSIG4MS4A4ANeutrophilITGAMCCR7Dendritic cellHLA-DQB1HLA-DRAHLA-DPA1CD1CNRP1ITGAX

Genes (16): HLA-DPA1, PTGS2, ITGAM, HLA-DRA, NRP1, VSIG4, CD4, CD1C, CD8A, HLA-DQB1, CCR7, CD8B, CD79A, IRF5, ITGAX, MS4A4A
Column: fgene-13-800537.nxml--Immune_cell

Paper: PMC8924452
